Paper: PMC10599557
Gene lists read by software from the paper's tables and supplementary files (Rummagene). Names were converted to human gene symbols, whatever the organism studied; row order is not kept.

Column: pgen.1010989.s007.xlsx-PGC3_ov_prot_04132023-PGC3_genes
Caption: PGC3 prioritized genes enrichment in modules of preserved SCZ GS-SCZ and GS-Ht; PITT sample.(XLSX)  Click here for additional data file
Genes (32): NLGN4X, MAPT, SGCD, GABBR2, PDE4B, CSMD1, NXPH1, GRM1, SNAP91, FAM114A2, ATP2A2, CYP7B1, KLF6, PCDHA2, PTPRD, IL1RAPL1, THAP8, TXNRD1, NEBL, DLGAP2, BCL11B, CALN1, OPCML, LSM1, ATG13, KIAA1549, GRIN2A, FAM216A, CNTN4, DCC, GRAMD1B, R3HDM2

Column: pgen.1010989.s006.xlsx-S5_table-PGC3
Caption: **S5 Table**  PGC3 prioritized genes overlap in modules of preserved SCZ GS-SCZ and GS-Ht; LIBD sample.(XLSX)  Click here for additional data file
Genes (47): BNIP3L, SLC4A10, CUL9, GRIN2A, CLCN3, SLC39A8, IMMP2L, THOC7, SLC9B1, PSMA4, NDFIP2, GPM6A, PTPRD, RERE, MLXIP, PCGF3, KANSL1, DCC, ENOX1, NRIP1, SNAP91, NLGN4X, ATP2A2, DDHD2, MOB4, DLGAP2, TMTC1, ATG13, KIAA1549, MAD1L1, CALN1, SACK1D, CACNA1C, ACE, MAPT, R3HDM2, WSCD2, GRAMD1B, GABBR2, SGCD, NEGR1, EPN2, CISD2, OPCML, CSMD1, DPYD, FURIN
